Source: Rummagene, which extracts columns of genes from supplementary tables. Genes are given as human symbols even where the study used another organism, and not in the table's order.

Genes (8): DYRK1A, GAPDH, KLF4, CTNNB1, SFXN5, BCL11A, NIBAN1, HIRA
Column: 41467_2024_51695_MOESM6_ESM.xlsx-ABE_site-Gene

Genes (6): IL1B, HBB, ASCL1, NEUROD1, HBG1, ACTC1
Column: 41467_2024_51695_MOESM9_ESM.xlsx-Figure_4-target_gene

Genes (5): ACTC1, HBG1, NEUROD1, ASCL1, HBB
Column: 41467_2024_51695_MOESM9_ESM.xlsx-Figure_4-target_gene_2

Paper: PMC11343773
